Paper: PMC4811448
Gene lists read by software from the paper's tables and supplementary files (Rummagene). Names were converted to human gene symbols, whatever the organism studied; row order is not kept.

Column: oncotarget-07-1120-s002.xlsx-sub-Table_1-Gene_symbol
Caption: to BMP2, which nicely correlated with well-known BMP target genes including the ID family (**Supplementary Table 1**)
Genes (2254): AAAS, AARSD1, ABCB1, ABCB10, ABCB4, ABCB6, ABCB8, ABCC4, ABCC8, ABCC9, ABHD14A, ABHD17C, ABHD4, ABL1, ABLIM1, ABLIM2, ACACA, ACAD10, ACADM, ACADSB, ACADVL, ACAT1, ACBD6, ACCS, ACIN1, ACOT13, ACP1, ACSL3, ACTMAP, ACTR1A, ACY3, ADAM2, ADAMTSL3, ADAR, ADARB2, ADCK1, ADCK5, ADGRB1, ADGRD1, ADGRV1, ADHFE1, ADIPOR1, ADIPOR2, ADO, ADPRHL1, ADRA2C, ADSS1, AEBP2, AFF3, AFG2B, AFG3L2, AFMID, AGA, AGAP1, AGAP4, AGAP5, AGAP6, AGFG1, AGO2, AGR2, AHCTF1, AHCYL2, AHI1, AHSA1, AIFM1, AIFM2, AJM1, AKAP17A, AKR1C1, AKR1C2, AKR7L, AKT1, ALCAM, ALDH18A1, ALDH3A2, ALDH3B1, ALDH5A1, ALDH6A1, ALDH7A1, ALG11, ALG12, ALG14, ALG6, ALG8, ALG9, ALKBH5, ALPP, AMN, AMT, ANAPC15, ANAPC16, ANGEL1, ANGEL2, ANKRD11, ANKRD12, ANKRD16, ANKRD26, ANKRD39, ANKRD52, ANKRD9, ANKS6, ANKZF1, ANO9, ANP32A, ANP32B, ANP32D, AP1G2, AP5M1, APEX1, APOC3, AQP3, AQP7, AR, AREL1, ARF1, ARFIP2, ARHGAP19, ARHGAP26, ARHGAP39, ARHGAP44, ARHGAP5, ARHGEF1, ARHGEF10, ARHGEF11, ARHGEF16, ARHGEF39, ARIH1, ARL17B, ARL8A, ARNT, ARRB1, ARRDC2, ARSA, AS3MT, ASAH1, ASB16, ASB6, ASB9, ASCL1, ASPG, ASPSCR1, ATAD1, ATAD2B, ATE1, ATF1, ATF4, ATF7, ATG2B, ATG4D, ATIC, ATL2, ATN1, ATOH8, ATP11A, ATP1B1, ATP2A2, ATP2A3, ATP2B1, ATP2C2, ATP4B, ATP5F1A, ATP5F1B, ATP5MC2, ATP5MJ, ATP6V1B1, ATP8A1, ATP8B1, ATP9B, ATPAF2, ATRAID, ATXN10, ATXN2, ATXN2L, ATXN3, ATXN7L3, AUH, AVPI1, B3GALNT2, B4GALNT2, B4GALT1, B4GALT3, BAALC, BACE2, BAG1, BAG2, BAHCC1, BANP, BARX1, BASP1, BAZ2A, BBIP1, BCAT2, BCCIP, BCDIN3D, BCKDHA, BCL3, BCL9, BCOR, BEND3, BFAR, BFSP1, BGLAP, BHLHA15, BICDL1, BICRA, BLM, BLOC1S4, BMP2, BMP6, BMPR1A, BMS1, BNIP3, BORCS6, BORCS7, BPHL, BPIFA1, BPIFA2, BPIFB2, BRD1, BRD2, BRD3, BRD8, BRF1, BRSK2, BSCL2, BTAF1, BTBD6, BTBD7, BTG1, BTG2, C10orf62, C10orf71, C10orf88, C11orf24, C12orf42, C12orf76, C14orf93, C17orf100, C18orf32, C1QBP, C1RL, C1orf115, C1orf210, C1orf35, C1orf56, C2, C2CD4D, C3, C4orf50, C6orf136, C8orf76, C9orf152, CA12, CA6, CA8, CABYR, CACNA1D, CACNA2D2, CACNB2, CACNB3, CADM4, CALCA, CALCB, CAPN10, CAPN6, CAPZA3, CARD14, CARMIL3, CARNS1, CASKIN1, CASTOR1, CATSPER3, CATSPERB, CBLC, CBR1, CBR3, CBX2, CBX5, CBY2, CCAR1, CCAR2, CCDC106, CCDC112, CCDC12, CCDC149, CCDC177, CCDC181, CCDC183, CCDC25, CCDC43, CCDC57, CCDC61, CCDC77, CCDC85C, CCDC88C, CCDC9, CCL20, CCNI2, CCNJ, CCNK, CCS, CCSER2, CCT3, CCT7, CD151, CD38, CD46, CD55, CD63, CD99L2, CDC123, CDC16, CDC42BPB, CDC42SE1, CDH15, CDH24, CDHR3, CDK2AP2, CDK3, CDK5RAP1, CDK9, CDNF, CDRT4, CDYL, CEACAM16, CEBPB, CEBPD, CELF2, CELSR1, CEP128, CEP170B, CEP250, CEP290, CEP350, CEP63, CEP70, CEP76, CERK, CERS2, CFHR3, CFI, CGN, CHCHD1, CHCHD10, CHD1L, CHD3, CHD7, CHKB, CHL1, CHML, CHMP1B, CHMP4A, CHMP7, CHORDC1, CHPT1, CHRAC1, CHRD, CHRNA3, CHRNA5, CHST10, CHTOP, CHUK, CIAO1, CIC, CIDEB, CIMAP1B, CINP, CIPC, CIT, CIZ1, CKMT1A, CLASRP, CLBA1, CLDN10, CLDN7, CLIC3, CLK1, CLK2, CLK3, CLN3, CLN6, CLPB, CLPTM1, CLYBL, CNGA3, CNGB3, CNNM3, CNOT3, CNOT7, CNPPD1, CNPY2, CNST, CNTN3, CNTROB, COASY, COG2, COG7, COL25A1, COP1, COPA, COPG1, COPS5, COPZ1, COQ6, COQ8B, COQ9, COX10, COX15, COX17, COX6C, CPAP, CPE, CPEB2, CPLX1, CPS1, CPSF1, CPSF2, CPT1B, CRACR2A, CRACR2B, CREB3L4, CREG1, CRELD2, CRIP1, CRK, CRLF1, CRNKL1, CRTC1, CRTC2, CRY1, CS, CSNK1D, CSNK1E, CSPP1, CST3, CSTF2T, CT83, CTBP1, CTBP2, CTC1, CTCF, CTDNEP1, CTDP1, CTDSP1, CTNNA1, CTNND2, CTNS, CTTN, CWC22, CXCL16, CXXC1, CXXC4, CYB561, CYB5D2, CYB5R3, CYBC1, CYC1, CYP24A1, CYP2C8, CYP2E1, CYP4A11, CYP4B1, CYTH2, D2HGDH, DACT2, DAP3, DAPK2, DARS1, DARS2, DBNDD1, DCAF16, DCAF4, DCAF8, DCLRE1C, DCTN1, DCTN6, DCXR, DDIT4L, DDRGK1, DDX1, DDX11, DDX17, DDX3Y, DDX51, DDX54, DDX55, DDX59, DECR1, DECR2, DEDD, DEFB124, DENND1A, DENND3, DENND4B, DERL2, DESI1, DESI2, DET1, DGAT1, DGKD, DGKQ, DHRS13, DHRS4, DHRS4L2, DHRSX, DHTKD1, DHX30, DHX34, DICER1, DIP2A, DIP2C, DIS3L, DIS3L2, DISC1, DLAT, DLST, DMAC2, DMRTA1, DNA2, DNAJB12, DNAJC1, DNAJC10, DNAJC12, DNAJC14, DNAJC15, DNAJC3, DNAJC5, DNAJC7, DNAL1, DNM1L, DNMT3A, DOC2B, DOCK1, DOCK5, DOHH, DOLPP1, DPAGT1, DPH1, DPM2, DPP3, DRC4, DRC8, DRG2, DRP2, DSP, DSTYK, DTD2, DUOX1, DUOXA1, DUS1L, DUSP12, DUSP16, DUSP22, DUSP23, DUSP4, DVL2, DYNC1H1, DYRK1B, E2F5, E4F1, EARS2, EBPL, ECHS1, ECI2, ECPAS, EDARADD, EDEM2, EDF1, EEF1D, EEF1E1, EFNA1, EGFL7, EGLN1, EGLN2, EHMT1, EHMT2, EID2, EIF1AY, EIF2B4, EIF3A, EIF3CL, EIF3H, EIF3J, EIF4A1, EIF4B, EIF5A, EIF5AL1, EIF5B, EIPR1, ELAC2, ELAPOR1, ELL3, ELMO1, ELOVL2, ELP3, EMC10, EMC6, EMC9, EML2, ENDOG, ENO3, ENOSF1, ENSA, ENTPD4, ENTPD8, EPAS1, EPC1, EPC2, EPHX1, EPHX2, EPPK1, EPS8L2, ERBB3, ERCC3, ERCC6, ERG28, ERGIC1, ERGIC3, ERICH5, ERO1B, ERP29, ERP44, ESRP1, ESRP2, ESRRA, ETNPPL, ETS2, EVA1C, EVPLL, EWSR1, EXD2, EXD3, EXOC3L2, EXOSC1, EXOSC4, EYS, F11R, F3, FAAH2, FAM107B, FAM149B1, FAM168B, FAM171A1, FAM174A, FAM174B, FAM177A1, FAM184B, FAM186A, FAM193A, FAM24B, FAM53A, FAM53B, FAM86B1, FAM86B2, FASN, FASTKD1, FASTKD5, FBH1, FBRSL1, FBXL14, FBXL6, FBXL8, FBXO16, FBXO25, FBXO34, FBXO46, FBXW10B, FBXW4, FBXW5, FECH, FFAR3, FGFBP3, FGL1, FH, FHIP2A, FHIP2B, FIGN, FILIP1, FITM1, FIZ1, FKBP11, FKBP2, FKBP3, FLAD1, FLOT2, FLRT3, FN3K, FNDC3A, FNTB, FOLR1, FOXA1, FOXI3, FOXK2, FOXO1, FOXO4, FOXP1, FOXP2, FPGS, FRA10AC1, FRAT1, FRAT2, FRS3, FSTL4, FUBP1, FUBP3, FUCA2, FURIN, FXR2, FXYD4, FZD10, FZD3, G6PC3, GAB2, GABARAP, GABARAPL1, GABPB1, GABPB2, GABRB3, GABRG3, GADD45G, GAK, GALNT2, GALNT7, GALNTL6, GATAD2B, GCFC2, GCH1, GCNT2, GDAP1, GEM, GFUS, GGA1, GGPS1, GHITM, GID4, GIGYF2, GJB7, GK, GK3, GKAP1, GKN2, GLDC, GLE1, GLI4, GLIPR1L1, GLOD4, GLRX5, GLTPD2, GMEB2, GMPPA, GMPPB, GNAI1, GNG5, GNL3, GNMT, GNPAT, GOLGA2, GOLGA3, GOLGA5, GOLGA6L1, GOLGA6L10, GOLGA6L6, GOLGA8G, GOLM1, GOLPH3L, GORASP2, GPAA1, GPATCH4, GPD2, GPHN, GPM6B, GPR142, GPR15, GPR20, GPR35, GPR39, GPRC5A, GPRC5C, GPS2, GPT2, GPX2, GRAMD1A, GRAMD2A, GRAMD4, GREB1, GRHL2, GRINA, GRK1, GRTP1, GSE1, GSK3A, GSR, GSTA1, GSTP1, GTF2E2, GTF2F2, GTF3C2, GTPBP4, GUF1, GULP1, GYG2, GZF1, H2AC16, H2AC20, H2AC21, H2BC21, H3-3A, H3C2, H3C6, HACD1, HADHA, HADHB, HAL, HARS2, HCAR2, HCAR3, HCFC1, HCN4, HDDC3, HDGF, HDHD2, HDLBP, HEATR5A, HECTD1, HECTD2, HECTD4, HECW2, HERC4, HES6, HEXD, HGD, HGH1, HGSNAT, HHIPL2, HIBCH, HID1, HIF3A, HIP1R, HIPK2, HIPK4, HMBOX1, HMGB3, HNRNPA0, HNRNPA1, HNRNPA1L2, HNRNPA3, HNRNPF, HNRNPK, HNRNPL, HNRNPU, HOMEZ, HPN, HRAS, HROB, HS1BP3, HS6ST1, HSBP1L1, HSD17B4, HSD17B7, HSF1, HSF4, HSP90B1, HSPA5, HSPA9, HSPD1, HSPE1, HTATIP2, HUNK, HYKK, HYOU1, HYPK, IARS2, IBA57, ICA1, ID1, IDE, IDH1, IDH2, IDI2, IDNK, IDUA, IER3IP1, IFI27L1, IFT54, IFT81, IGF1R, IGFBP2, IGLL1, IGSF8, IL17D, ILF2, ILF3, IMMT, IMPA2, IMPDH2, INF2, ING5, INHA, INO80D, INPP5E, INPP5K, INPPL1, INSL4, INSR, INSYN2A, INTS10, INTS3, INTS6, INTS7, INTS8, INTS9, INVS, IP6K2, IPO4, IPO9, IQCF6, IRF2BP1, IRF2BP2, IRGQ, IRS2, IRX3, ISG20, ISOC1, ITFG2, ITPA, ITPK1, ITPKB, ITPKC, IWS1, IYD, JADE1, JADE3, JAG2, JARID2, JRK, JRKL, JUP, KANSL3, KAT2A, KAT6B, KCMF1, KCNE4, KCNG2, KCNJ11, KCNJ8, KCNK1, KCNK10, KCNK3, KCNQ1, KCNS3, KCNU1, KCTD18, KCTD3, KDM3B, KDM5A, KDM5D, KDM6B, KGD4, KHDRBS3, KHNYN, KIAA1549, KIF13B, KIF1A, KIF1C, KIF21A, KIF26A, KIF5B, KIFBP, KIFC2, KIFC3, KIN, KIR2DL4, KIT, KL, KLC1, KLC2, KLF15, KLF5, KLHDC4, KLHDC9, KLHL25, KLHL42, KLK11, KMT5A, KMT5B, KNSTRN, KPNB1, KPTN, KRABD5, KRT18, KRT7, KRT73, KRTAP5-1, KRTAP5-9, KRTCAP2, KRTCAP3, KSR1, KTN1, KYNU, L3HYPDH, L3MBTL4, LAMA5, LAMTOR2, LAMTOR5, LAPTM4B, LARGE1, LARGE2, LARP1, LARP4, LARP4B, LBR, LCN15, LCN2, LDAH, LENEP, LENG9, LEPROTL1, LETM1, LETMD1, LGALS3BP, LGSN, LGTN, LHPP, LHX4, LIF, LIMCH1, LIMD1, LINGO4, LLGL2, LMO4, LMTK1, LNX2, LONRF3, LPAR1, LPIN2, LPL, LRATD1, LRIT1, LRP11, LRP2, LRP5, LRPAP1, LRRC14, LRRC24, LRRC26, LRRC27, LRRC37A, LRRC45, LRRC56, LRRIQ4, LRSAM1, LRTM1, LSM14B, LSM4, LTA4H, LTAP1, LTBR, LUC7L3, LYSMD1, LZTS2, MACIR, MAF1, MAFK, MAGOHB, MAMDC4, MAML3, MAN2A2, MAN2C1, MANF, MAOA, MAP10, MAPK1IP1L, MAPK4, MAPK7, MARCHF5, MARF1, MARK1, MARK3, MARK4, MAST4, MAVS, MAZ, MBD1, MBD2, MBD3, MBD6, MBOAT7, MBTPS1, MCAT, MCCC2, MCCD1, MCEE, MCF2L, MCTP2, MCU, MCUR1, MDH2, MDM4, ME1, MECOM, MED11, MED13L, MED17, MED24, MED6, MED9, MEF2D, MEGF8, MEGF9, MEIS2, MEMO1, MESD, METAP1D, METTL16, METTL21A, METTL25B, MFF, MGME1, MGST1, MIA3, MICU1, MINDY1, MIPEP, MIS12, MISP, MLF2, MLH3, MLLT3, MLPH, MMS19, MNAT1, MNT, MOAP1, MOB2, MON2, MORC2, MOSPD1, MPDU1, MPP7, MPPE1, MPST, MPV17, MREG, MRM1, MRM3, MROH1, MRPL19, MRPL23, MRPL24, MRPL42, MRPL57, MRPL9, MRPS16, MRPS18A, MRPS2, MRPS21, MRPS25, MRPS26, MRPS28, MRPS5, MRPS9, MRRF, MRS2, MSI1, MSLN, MSMB, MSRB2, MSS51, MTA1, MTARC1, MTARC2, MTDH, MTERF2, MTERF4, MTFR1, MTG1, MTG2, MTHFR, MTMR2, MTMR7, MTNR1A, MTPAP, MTRF1L, MTUS1, MTUS2, MTX1, MUC1, MUC4, MUC5B, MXD4, MXI1, MYBBP1A, MYCL, MYCN, MYEF2, MYH7B, MYL6B, MYLK3, MYO16, MYO1C, MYPOP, MYRIP, NAA30, NACA, NANS, NAPB, NAPG, NARS1, NARS2, NAT9, NAXD, NAXE, NBEA, NBEAL2, NBPF6, NCBP3, NCKAP1, NCKAP5, NCLN, NCOA1, NCOA5, NCOA6, NCOR1, NCSTN, NDUFA8, NDUFAF1, NDUFAF6, NDUFB11, NDUFB8, NDUFS1, NDUFS2, NDUFV1, NDUFV2, NEB, NECAB3, NEDD4L, NEDD9, NEK8, NEK9, NELFA, NELFCD, NEO1, NEURL4, NFKBIA, NFKBIB, NFKBIL1, NFX1, NFYB, NGRN, NHEJ1, NHLRC2, NIF3L1, NINL, NIPA1, NIPAL2, NIT1, NME4, NNMT, NOA1, NOAZFP, NOL10, NOL3, NOL4, NOL7, NOLC1, NONO, NOP14, NOP2, NOP53, NOP58, NOTCH3, NOX5, NOXA1, NPAS3, NPEPL1, NPIPB3, NQO1, NR2F6, NR3C1, NR4A1, NR4A2, NRDC, NRDE2, NRG4, NSMCE4A, NSMF, NSUN6, NT5C, NT5M, NTNG2, NUAK2, NUBPL, NUCB2, NUCKS1, NUCLEOLIN, NUDT13, NUDT14, NUDT15, NUDT5, NUDT7, NUDT9, NUMA1, NUMB, NUP133, NUP35, NUP50, NUP88, NUTM2A, NUTM2D, NUTM2G, NVL, NXNL2, NYAP2, OARD1, OAT, OAZ2, OAZ3, OBP2A, OBP2B, OBSL1, OCA2, OCIAD1, ODC1, ODF2, ODR4, OPLAH, OPN3, OR52I1, ORC2, ORM2, OS9, OSBP2, OSBPL1A, OSBPL2, OSBPL9, OTUB2, OTUD7A, OTUD7B, OTULINL, OTX1, OVGP1, OVOL2, OXA1L, OXCT2, P4HB, PA2G4, PABPC1, PABPC3, PABPN1, PACS1, PACS2, PAEP, PAFAH1B3, PAIP2B, PAK3, PAN2, PAN3, PANK1, PANX2, PAPOLA, PAPPA, PARD3, PARG, PARM1, PARN, PARP10, PASK, PAXIP1, PAXX, PBK, PBX3, PC, PCBD1, PCBD2, PCBP1, PCBP2, PCCB, PCDHA11, PCM1, PCMTD1, PCMTD2, PCNT, PCSK2, PCSK9, PCYOX1, PDCD11, PDCD4, PDCL3, PDE10A, PDE3A, PDE3B, PDE4B, PDE4D, PDE8A, PDGFRL, PDHA1, PDHB, PDHX, PDIA3, PDIA4, PDIA6, PDK4, PDS5B, PEBP4, PELP1, PEMT, PER1, PER2, PEX5, PFAS, PFDN2, PGAP2, PGBD3, PGC, PGD, PHB2, PHF2, PHF20L1, PHF23, PHF3, PHIP, PHKA1, PHPT1, PHRF1, PI4K2B, PIAS3, PICK1, PIDD1, PIGC, PIGM, PIGN, PIGP, PIGT, PIGU, PIGZ, PIM3, PIP5K1A, PIR, PITPNA, PITPNC1, PITPNM1, PITPNM2, PITRM1, PITX2, PKD1L2, PKN2, PKP1, PLA2G10, PLA2G4A, PLA2G6, PLCB1, PLD3, PLEKHA1, PLEKHG2, PLEKHH1, PLVAP, PMF1, PMM1, PMPCA, PMVK, PNKD, PNN, POGK, POGZ, POLG2, POLI, POLL, POLR1D, POLR2A, POLR3E, POLR3H, POMT1, POMT2, POU2F1, PPARGC1A, PPIB, PPIL2, PPM1A, PPME1, PPP1R13B, PPP1R14B, PPP1R15B, PPP1R16A, PPP1R26, PPP1R3B, PPP2R1A, PPP2R2C, PPP2R5C, PPP4R1, PPP4R3A, PPP5C, PPP6R2, PPP6R3, PRCC, PRDM4, PRDX3, PRDX4, PRDX6, PRELID3A, PRKAA2, PRKAB1, PRKAG1, PRKAR1A, PRKCZ, PRKN, PRKRA, PRKRIP1, PRMT8, PROC, PROSER1, PROSER2, PRP4K, PRPF3, PRPF40B, PRPF8, PRPSAP2, PRR19, PRRC2C, PRUNE1, PRXL2A, PSEN2, PSMA3, PSMA4, PSMB4, PSMB5, PSMB6, PSMD4, PSMG2, PSPC1, PTCD3, PTDSS2, PTGES, PTGES2, PTGR2, PTGR3, PTK6, PTOV1, PTP4A1, PTP4A3, PTPDC1, PTPRM, PTRHD1, PUF60, PUM2, PUS1, PWWP2B, PYCR1, PYCR2, PYCR3, PYGO2, PYM1, QDPR, QNG1, R3HCC1, R3HDM1, R3HDM2, RAB10, RAB13, RAB17, RAB1B, RAB25, RAB26, RAB2A, RAB3D, RAB3GAP2, RAB40B, RAB40C, RAB4A, RAB5B, RABAC1, RABGGTA, RABL6, RAC3, RAD21, RAD23B, RAD52, RAI1, RALBP1, RANBP9, RANGRF, RAP1GAP2, RAPGEF1, RASD1, RASSF10, RASSF7, RASSF9, RAX2, RBBP6, RBBP8NL, RBBP9, RBFA, RBM10, RBM15B, RBM17, RBM23, RBM25, RBM26, RBM38, RBM45, RBM47, RBM4B, RBM8A, RBPJ, RBPMS2, RCCD1, RCOR1, RCOR3, RDH10, RDH14, REC114, REEP4, RELCH, REPIN1, RERGL, RET, REXO4, RFK, RFTN1, RHBDD3, RHBDL1, RHOB, RHOBTB1, RHOBTB2, RHOU, RIDA, RIOK1, RIOX1, RMDN1, RMI1, RND1, RNF10, RNF123, RNF145, RNF150, RNF167, RNF169, RNF183, RNF187, RNF208, RNF215, RNF220, RNF31, RNF44, RNPEP, RNPEPL1, RORB, RORC, RPAIN, RPAP1, RPH3AL, RPL23, RPL3, RPL30, RPL37A, RPL4, RPL7, RPL7A, RPL8, RPN2, RPP38, RPRD2, RPS16, RPS19BP1, RPS24, RPS4Y1, RRBP1, RREB1, RRM2, RRP15, RRS1, RSAD1, RSPO3, RSRC2, RTEL1, RTF1, RUFY1, RUMY4, S100P, S1PR3, SACK1A, SACK1E, SACK1H, SAFB, SALL3, SAMD1, SAMD13, SAPCD1, SARAF, SARS2, SAXO5, SCAMP3, SCCPDH, SCEL, SCFD1, SCN1B, SCN3A, SCN9A, SCNN1A, SCNN1G, SCO1, SCRIB, SDF2L1, SDHC, SDK1, SDR39U1, SEC11A, SEC16A, SEC23B, SEC24C, SEC61B, SECISBP2, SELENBP1, SELENOI, SELENOO, SELENOS, SEMA3E, SEMA4G, SENP3, SEPHS1, SERHL2, SERPINA3, SERPINF2, SESTD1, SETBP1, SETD1A, SETD3, SETD6, SETDB1, SF1, SF3B4, SFSWAP, SFT2D3, SFTA2, SFTPB, SFXN4, SGK3, SGPP1, SGSM2, SGSM3, SH2D4A, SH3BP4, SH3BP5L, SH3PXD2B, SHANK2, SHANK3, SHARPIN, SHC1, SHLD2, SHMT1, SHPK, SHTN1, SIDT2, SIGIRR, SIK1, SIK2, SIL1, SIRT1, SIRT3, SIX5, SLC10A5, SLC14A2, SLC16A14, SLC16A4, SLC22A23, SLC22A3, SLC22A5, SLC23A2, SLC25A10, SLC25A11, SLC25A16, SLC25A28, SLC25A3, SLC25A35, SLC25A37, SLC25A45, SLC25A6, SLC26A1, SLC26A2, SLC26A9, SLC27A4, SLC29A2, SLC29A4, SLC2A4RG, SLC30A9, SLC33A2, SLC35A4, SLC35B1, SLC35G5, SLC38A10, SLC38A8, SLC39A1, SLC39A4, SLC39A7, SLC39A9, SLC41A2, SLC41A3, SLC43A2, SLC44A5, SLC45A4, SLC48A1, SLC4A3, SLC52A2, SLC67A2, SLC75A1, SLC7A11, SLC7A2, SLC7A8, SLC9A8, SLCO1C1, SLIRP, SLTM, SMAD2, SMARCA1, SMARCC2, SMARCD1, SMARCD2, SMDT1, SMG5, SMOC1, SMPD4, SMPDL3B, SNAPC4, SND1, SNED1, SNRNP35, SNRNP48, SNRNP70, SNRPA, SNRPA1, SNRPE, SNRPF, SNUPN, SNX22, SNX27, SNX5, SOCS6, SOCS7, SORBS2, SORD, SOX4, SPACA4, SPACA9, SPAG7, SPATA31A5, SPATS2, SPCS2, SPDEF, SPECC1, SPG7, SPIN1, SPINK1, SPIRE1, SPIRE2, SPRN, SPRTN, SPRYD4, SPRYD7, SPTSSA, SRARP, SRCAP, SREBF1, SREBF2, SRGAP1, SRP19, SRPK3, SRRM5, SRRT, SRSF1, SRSF5, SRSF6, SS18L1, SSR1, SSR4, ST13, ST3GAL1, ST3GAL3, ST6GALNAC1, ST6GALNAC4, STAM, STARD10, STAT3, STAU2, STIM2, STK24, STK25, STK3, STK32C, STK33, STKLD1, STOX2, STRBP, STRN4, STUM, SUCLG2, SUDS3, SULT1A3, SUOX, SUPT20H, SUPT5H, SUPV3L1, SWT1, SYBU, SYCP2L, SYMPK, SYNE2, SYT7, SYTL3, SYVN1, TAB1, TACC2, TADA2B, TAF15, TAF1C, TAF1D, TAF1L, TAF4, TAFA5, TALDO1, TANC1, TAPBPL, TARBP1, TARDBP, TARS2, TARS3, TAS2R20, TATDN1, TBC1D12, TBC1D19, TBC1D2, TBC1D3B, TBC1D8, TBCD, TBCE, TBL1X, TBL1Y, TBX15, TBX18, TC2N, TCERG1, TCF25, TCF7L1, TCHP, TCIM, TCIRG1, TCOF1, TCTN3, TECPR2, TEDC1, TENM1, TENT4B, TENT5A, TEPSIN, TESC, TET1, TET2, TFCP2, TFCP2L1, TGIF1, THAP4, THEM4, THEM5, THEM6, THOC1, THOP1, THPO, THRAP3, TIAL1, TIGD5, TIMCC, TIMELESS, TIMM17A, TIMM21, TIMM22, TJP3, TKT, TLCD1, TLE3, TLE6, TLK1, TM7SF2, TM9SF1, TM9SF3, TMBIM6, TMCO6, TMED10, TMED3, TMED6, TMEM107, TMEM108, TMEM131, TMEM143, TMEM17, TMEM181, TMEM200C, TMEM214, TMEM229A, TMEM254, TMEM260, TMEM268, TMEM33, TMEM41B, TMEM59L, TMEM74, TMEM80, TMEM81, TMEM89, TMEM9, TMEM91, TMEM94, TMPRSS13, TMSB4Y, TMTC1, TMTC4, TMX3, TNFRSF1A, TNFSF11, TNK1, TNKS, TNRC18, TNRC6C, TNS2, TOB1, TOB2, TOM1, TOP1MT, TOP3A, TOP3B, TP53, TP53I11, TPD52, TPR, TPRN, TRABD, TRAF2, TRAF3, TRAF7, TRAP1, TRAPPC1, TRAPPC12, TRAPPC9, TRIM11, TRIM16, TRIM28, TRIM37, TRIM46, TRIM68, TRIM8, TRIT1, TRMT5, TRMT61A, TRMU, TRPV1, TRUB2, TSC22D1, TSLIG3B, TSNARE1, TSNAX, TSPAN11, TSPAN14, TSSC4, TTC13, TTC38, TTC39C, TTC8, TTI2, TTLL5, TUBGCP2, TUBGCP5, TUFM, TVP23B, TXN, TXNDC11, TXNL4A, TXNRD2, TYSND1, U2AF2, UBA5, UBALD1, UBAP2L, UBE2G1, UBE2Q1, UBE3A, UBQLN4, UBR3, UBR5, UBTF, UBXN2B, UBXN8, UCHL5, UCK2, UCKL1, UCP1, UCP2, UFC1, UGDH, UGGT1, ULK1, ULK2, UMODL1, UNC13B, UNC93B1, UNK, UNKL, UPF1, UPF2, UPF3A, UQCRB, URB1, USP21, USP34, USP35, USP40, USP43, USP5, USP9Y, UTY, UVSSA, VAMP2, VAPA, VARS1, VARS2, VAX2, VCP, VCPIP1, VDAC2, VIPR2, VPS13A, VPS33B, VPS36, VPS37A, VPS39, VPS45, VPS52, VPS54, VPS72, VPS9D1, VTI1A, VWA8, WAC, WBP4, WDR20, WDR25, WDR33, WDR45B, WDR5, WDR6, WDR73, WDR81, WDR89, WDR97, WFDC2, WFIKKN1, WNK2, WNT3, WNT4, WRN, WRNIP1, WSB1, WTIP, XBP1, XK, XPNPEP3, XPO7, XRCC1, XRCC3, XRCC6, XRRA1, YBEY, YLPM1, YTHDC1, YWHAE, YY1AP1, ZBED1, ZBED11, ZBED3, ZBED4, ZBTB1, ZBTB12, ZBTB25, ZBTB4, ZBTB40, ZBTB42, ZBTB45, ZBTB7B, ZC3H11A, ZC3H14, ZC3H3, ZC3H4, ZC3H7A, ZCCHC2, ZCCHC8, ZDHHC16, ZDHHC2, ZDHHC24, ZFAND5, ZFAT, ZFHX3, ZFP41, ZFP69B, ZFTRAF1, ZFY, ZGPAT, ZKSCAN3, ZMAT4, ZMYM2, ZMYND11, ZMYND19, ZNF10, ZNF142, ZNF16, ZNF205, ZNF22, ZNF236, ZNF250, ZNF251, ZNF281, ZNF335, ZNF33A, ZNF33B, ZNF37A, ZNF384, ZNF407, ZNF444, ZNF446, ZNF513, ZNF514, ZNF516, ZNF517, ZNF518A, ZNF572, ZNF574, ZNF580, ZNF592, ZNF605, ZNF618, ZNF628, ZNF638, ZNF687, ZNF692, ZNF696, ZNF7, ZNF707, ZNF710, ZNF740, ZNF746, ZNF76, ZNF777, ZNF839, ZRANB1, ZSCAN2, ZSCAN29, ZSWIM7, ZSWIM8, ZZEF1

Column: oncotarget-07-1120-s002.xlsx-sub-Table_3-Gene_Symbol
Caption: to BMP2, which nicely correlated with well-known BMP target genes including the ID family (**Supplementary Table 1**)
Genes (232): ABLIM3, ADCK2, ADIRF, ADRA1D, AFF3, AFG1L, AIFM3, AKR1C1, AKR1C2, AKR1C3, ALDH3A1, ANKRD29, ANKRD34B, AP5Z1, APOBEC3B, ASNS, ATOH8, ATP6V0E2, AVL9, AVPI1, BAG1, BRCA1, BTG1, CACNA2D2, CBX1, CCK, CCL11, CCNE1, CCNF, CCZ1, CENPI, CEP57L1, CHAF1B, CHIA, CHMP1B, CHP1, CHRNB1, CLDN18, CLDN3, CLDN4, CLDN9, CLIC3, COCH, COPS7B, CPB2, CSTF2, CTDSP1, CUEDC1, CYP17A1, DCTN6, DHX57, DLGAP4, DNMT1, DOCK5, DONSON, DSN1, DUOX1, DUOX2, DUOXA1, DUOXA2, DUSP1, DUSP4, EDNRB, EFTUD2, EIF1AD, EIF2AK1, EIF3B, EMCN, EME1, EPAS1, EXOC7, F3, FAM162B, FAM171A2, FAM220A, FBF1, FBXO41, FGA, FGG, FHL5, FIGNL1, FLRT3, FOS, FOXO1, FOXP1, FRMD5, GET4, GKN2, GNA12, GNAQ, GOSR2, GPSM2, H4C8, HUS1, ID1, ID3, ID4, IFT56, IL36RN, INSC, INTS1, IRS2, ITIH2, JADE1, KCNK1, KCNK3, KCTD9, KLC3, KLHL22, KLHL7, KPNA2, LAMA3, LGI3, LIG3, LNX2, LRRC70, MACC1, MAOA, MAP4K2, MATCAP2, MCM4, MECOM, MEIS2, MIOS, MMAA, MMS22L, MPP2, MRM2, MSLN, NCAPD3, NOL11, NOS1, NPEPPS, NR4A1, NR4A2, NSUN5, NUDT1, NUP205, NUP42, NUP85, OCA2, ORAI2, OTUD7A, OTULIN, P3H2, PAPPA, PCSK9, PDE4D, PDK4, PDZD7, PFKFB4, PGC, PHTF2, PIM3, PLA2G1B, PLCXD3, PLEKHG6, PM20D2, PMS2, POLA2, PPP2CB, PPP3CA, PRR11, PSPH, PTGR3, PTPRB, PTPRM, RAD51C, RAD51D, RAD9A, RBL1, REN, RFC2, RFTN1, RHOBTB2, RND1, RNF216, RNF222, RPA3, RPS27L, RS1, SASS6, SECISBP2L, SEMA4F, SETBP1, SGCE, SIK1, SIX4, SLC10A5, SLC19A3, SLC25A19, SLC35F3, SLC37A3, SLC5A9, SLC7A2, SLPI, SMAD6, SMG8, SNX8, SORBS2, SPAG1, ST6GALNAC4, STEAP1B, SUCLG2, TBC1D2, TENT5A, THBD, TMT1A, TOB1, TSC22D1, TSPAN7, TSPAN8, TUBG1, UBE2D4, UBL3, ULBP1, USP42, VAPA, WFDC12, WFDC5, WIPI2, YKT6, ZDHHC18, ZDHHC4, ZFAND5, ZFP36, ZHX2, ZNF107, ZNF12, ZNF341, ZNF385B, ZSWIM4

Column: oncotarget-07-1120-s002.xlsx-sub-Table_4-Gene_symbol
Caption: to BMP2, which nicely correlated with well-known BMP target genes including the ID family (**Supplementary Table 1**)
Genes (62): AFF3, AKR1C1, AKR1C2, ATOH8, AVPI1, BAG1, BORCS7, BTG1, CACNA2D2, CHMP1B, CLIC3, CTDSP1, DCTN6, DOCK5, DUOX1, DUOXA1, DUSP4, EPAS1, F3, FLRT3, FOXO1, FOXP1, GKN2, ID1, IRS2, JADE1, KCNK1, KCNK3, LNX2, MAOA, MECOM, MEIS2, MSLN, NR4A1, NR4A2, OCA2, OTUD7A, PAPPA, PCSK9, PDE4D, PDK4, PGC, PIM3, PTGR3, PTPRM, RFTN1, RHOBTB2, RND1, SETBP1, SIK1, SLC10A5, SLC7A2, SORBS2, ST6GALNAC4, SUCLG2, TBC1D2, TCIM, TENT5A, TOB1, TSC22D1, VAPA, ZFAND5

Column: oncotarget-07-1120-s002.xlsx-sub-Table_5-Gene_symbol
Caption: to BMP2, which nicely correlated with well-known BMP target genes including the ID family (**Supplementary Table 1**)
Genes (60): ABLIM3, ADCK2, AFG1L, ANKRD34B, APOBEC3B, ASNS, AVL9, C17orf58, CCL11, CEP57L1, CHRNB1, CLDN18, CLDN4, CLDN9, CUEDC1, DLGAP4, DUOX2, EIF1AD, EXOC7, FBXO41, FIGNL1, FRMD5, GET4, GNA12, GPSM2, HUS1, IFT56, KLC3, KLHL7, MACC1, MAP4K2, MIOS, MRM2, NOL11, NPEPPS, NSUN5, NUP42, ORAI2, OTULIN, PDZD7, PFKFB4, PHTF2, PSPH, RAD51C, RAD51D, REN, RFC2, RPA3, SEMA4F, SGCE, SLC37A3, SMG8, SNX8, UBE2D4, ULBP1, WIPI2, YKT6, ZDHHC4, ZNF107, ZNF12
